Source: Rummagene, which extracts columns of genes from supplementary tables. Genes are given as human symbols even where the study used another organism, and not in the table's order.

Genes (24): APC, ATF7IP, CTNNB1, EGFR, KEAP1, KRAS, LYST, MET, MGA, NCOR2, NF1, PARP4, PBRM1, PIK3CA, PTEN, RASA1, RB1, RBM10, SETD2, SMAD4, STK11, TP53, TTF1, ZMYM2
Column: supplemental_materials_bbaf467.docx-7-Symbol_Gene_ID

Genes (36): CD27, CD28, CD40, CD80, CX3CL1, CXCL10, CXCL9, ENTPD1, HLA-A, HLA-B, HLA-C, HLA-DPB1, HLA-DQA1, HLA-DQB1, HLA-DQB2, HLA-DRA, HLA-DRB1, HLA-DRB5, HMGB1, ICAM1, ICOS, ICOSLG, IFNG, IL12A, IL1A, IL1B, IL2, IL2RA, ITGB2, MICB, PRF1, TLR4, TNF, TNFRSF14, TNFRSF18, TNFRSF9
Column: supplemental_materials_bbaf467.docx-13-Gene_symbol

Paper: PMC12423395
